Paper: PMC5435141
Source: Rummagene, which extracts columns of genes from supplementary tables. Genes are given as human symbols even where the study used another organism, and not in the table's order.

Column: pone.0175393.s003.xlsx-Sheet1-Gene
Caption: (or mRNA) introns; and short introns within lncRNAs (all data can be found in **S3 Table**)  Analysis of introns with the greatest read support.For the 600 short introns, with the greatest sequencing read support, we analyzed their location within transcripts as well as whether they were annotated or unannotated in existing genomic assemblies.(XLSX)  Click here for additional data file
Genes (448): ZNF286A CHEK1 ESYT2 PSMD1 TMEM214 RBM27 KRT6A CRISPLD2 RAB7B EMP1 SGF29 PDHA1 STIMATE CARD19 UBALD2 GOSR1 EPN1 UBE2A APLP2 KDELR2 PLXNB2 GLP2R BMP6 PDIA2 TRABD SLC35B2 ITGA4 TUT7 BRSK2 ACADSB DVL1 RPLP2 GNAI3 PLEKHA4 SERPINB9 WDR4 MASP1 DNAJC3 RPSA2 EGFR DNAJB1 AHCY MAST2 ZNF548 ACOT13 MGAT4B PCK2 HGS KRT8 HMG20B GTF3C5 SLC7A10 CLDN15 TRPV1 CPNE7 UCKL1 LIMD1 ATP5MC3 PSMC3IP HDAC1 EXOSC7 ZDHHC2 HSF1 CDC42EP1 VIPR2 UTP23 KRT17 MCPH1 COMTD1 CDK16 INPP5F PPP2R5B KRT5 AKR1B1 NECTIN3 RRM2B SACK1H NDUFS6 PPT2 PLXNA3 LGALS8 DCUN1D3 APOOL ARHGEF4 ACAP3 AREG RGP1 COL7A1 H1-0 MAMDC4 TOMM22 ZNF74 GRK2 FLNA SLC41A1 PCSK4 TUBA1B SLC35H1 TOX4 ABCA2 STARD10 METTL17 CHMP4A LYSMD3 TM9SF3 LAMB2 SRC CNPY3 PKD1 RPS3 TNFRSF18 TXNRD1 PCMTD1 COPZ1 SNRNP48 MAPK13 ZNF83 TMEM37 SUN1 PM20D2 NCOA7 TMED2 PRKRIP1 NCR3LG1 ZC3H11A RAB3B MRPL19 LMF2 SRGAP1 SUPT5H RPLP0 DUT FBXO2 PHKG2 CFAP36 NAPA POLDIP3 ACTG1 MXD4 ANKS1A NDUFS7 RPP21 TCIRG1 PYGB SNX1 NFU1 PGAP6 CCDC71L FLRT2 TMED10 SEC14L1 BARD1 DAG1 ACSS2 ZNF585B PRCC DDX59 TMX2 CDK3 KLK10 CDC25B ZNF276 AP1G1 MAT2A RASEF LARS1 ULK1 CHMP3 RPL10 ILRUN DAZAP2 TNPO1 MLLT1 MYSM1 F7 U2AF1L4 OGT TRAF4 FBXW5 RFC4 WDR48 ING3 CWC25 MRPS23 BBLN ENTR1 CRIP1 ZSCAN10 NDST1 MRPS34 TMEM179B RNF207 MECOM PPIL1 RTN4 INO80 TFPI TM6SF2 TRIM22 FBXO22 PFN1 SERPINB2 EPAS1 ERBIN POLRMT EIF4G1 MRPS10 AP5Z1 PAFAH1B2 ICAM1 NUDT14 TM7SF2 MICALL2 PRKAG1 EIF2S2 PSMC6 MCF2L NPLOC4 TTLL12 CERK KIF5B SAMD11 NTN4 UBE2S YIPF2 RIOK3 PPP1R14B MED7 BNC2 CYP2W1 AMIGO2 ASGR1 RNH1 NOA1 ZNF573 MAPK1IP1L DHCR7 PRKDC CDHR2 NSUN5 PGGHG MMP23B ECHDC2 TMEM33 DCTN1 NBEAL2 SCRIB ATF4 PHF1 EHD2 OXSM SLC35F1 ATG4D ERI2 CERS2 LMNTD2 MTLN BAZ2A RABEP1 SIGIRR AP2S1 CD81 PLEKHG5 TRIR ADIPOR2 VCP ZNF358 MDN1 ALDH6A1 IBTK MROH1 GCDH SBF1 ELAVL1 UHMK1 SLC27A1 UBFD1 UBE2Z SLC1A5 ZFYVE26 MAN1B1 MBD4 FXYD3 LEMD2 XBP1 LRRC47 PAQR3 PPP1R16A WASF3 PSMG1 ZNF598 SUMO2 TMEM141 GAPDH CCDC17 TMED7-TICAM2 GUK1 PSMG3 HNRNPH1 MPRIP DUSP1 PCBD2 PIGN HINT1 SERPINH1 FKBP15 NRBP2 DNAH1 FBXL6 ELN ALG10 HDAC10 LIX1L RHBDF1 MLST8 IRF6 GIGYF2 PKDCC SREBF2 TPCN2 EIF3J TPT1 CORO1C PREB KRT14 RNASEK REEP4 KCNK6 LRRC59 LAMA5 RAB5B AMOTL2 YWHAZ PLXNA1 MAPK8IP3 RHBDL1 ANO7 RAB5IF CPSF1 BAIAP2L2 PSME1 B4GALNT4 CES1 TNRC6B SDC4 MRPL50 SLC4A4 LAMC1 LIMK1 SERF2 PAPOLA LIME1 MST1 AKR1B10 TTLL4 DNAJC2 FNIP2 SLC39A10 MCTS1 USF2 NCAPH2 LRP10 PCF11 SLC50A1 ATP5F1B VMA22 STMN1 LARGE2 RPRD1B ANAPC2 PDIA6 CYB561A3 GABARAP PLXNB3 NEDD4L RPS18 TNC WDR90 FADS3 XRCC1 RPL5 NUDT9 HAUS4 GPAA1 KTI12 AP1M1 ZNF429 IFITM2 CRIPTO FAM204A SETD7 ABHD14B FDFT1 MARK2 PNPO BABAM1 VIM LAMP2 CFAP298 RPL8 SERPINB1 LMO7 ZNF517 FLYWCH2 CIPC NAA30 SMIM7 NCS1 WDR27 ADAMTS15 UQCRFS1 KANK2 CDC42BPA MAN2A2 SERPINE1 PALM2AKAP2 CLIP3 TRIM28 GLS HOOK2 HSPG2 ANK1 CUEDC2 HDAC6 QPRT EFEMP2 PLEKHA1 AP3D1 GRAMD4 SACK1F TPD52L2 NOL6 RAPGEF1 NT5DC3 RCE1 RGL3 CSNK1G2 EEF2 PRRC1 ST6GALNAC2 NUP210 ATP13A1 ARFGAP2 BOP1 AFF4 PRSS16 RECQL4 ADCK5
